Source: Rummagene, which extracts columns of genes from supplementary tables. Genes are given as human symbols even where the study used another organism, and not in the table's order.

Genes (8): GAPDH, IGFBP5, FBXO32, TLR2, APOD, COL1A1, ETV2, GATA2
Column: 13287_2022_Article_3052.nxml--Gene
Caption: selected to be the reference housekeeping gene. All primer sequences are listed in Table **1**  Sequences of the primersETV2ReverseALPCOL1A1OSXGATA2IGFBP5TLR2APODEphB6FBXO32GAPDH

Paper: PMC9533526
